Source: Rummagene, which extracts columns of genes from supplementary tables. Genes are given as human symbols even where the study used another organism, and not in the table's order.

Genes (1241): AACS, AARSD1, AASS, ABCA7, ABHD11, ABHD14A-ACY1, ABHD5, ABI1, ABI2, ABLIM1, ABR, ACACA, ACADM, ACOX1, ACSF2, ACTN4, ADAM15, ADARB1, ADCY2, ADGRB1, ADGRB2, ADGRB3, ADGRL2, ADGRV1, AFAP1, AGAP1, AGER, AGO4, AGPAT4, AGRN, AHCYL2, AHDC1, AHI1, AK8, AKAP3, AKAP6, AKAP9, ALG13, ALG5, ALG6, ALMS1, AMMECR1L, ANAPC10, ANK2, ANK3, ANKRD10, ANKRD11, ANKRD12, ANKRD26, ANKRD28, ANKRD36, ANKRD36B, ANKRD36C, ANKS3, ANO10, ANP32E, AP2A1, AP2B1, AP4B1, APBA3, APC, APOC1, APOL2, APP, APTX, ARFGEF2, ARHGAP26, ARHGEF10, ARID4B, ARIH2, ARL13B, ARMC10, ARMH1, ARPC4, ARPC4-TTLL3, ARRB2, ASAP1, ASAP2, ASNS, ASXL1, ATG16L2, ATG9A, ATM, ATP11A, ATP13A1, ATP13A4, ATP5F1C, ATP5MK, ATP5PO, ATP6V0A1, ATP8A1, ATRNL1, ATXN10, ATXN2, ATXN7L2, AUH, AUTS2, AVL9, B4GALT6, BARD1, BAZ2A, BAZ2B, BBX, BCAS3, BCL2L12, BCL7C, BCS1L, BECN1, BEND6, BICD1, BICDL1, BIN1, BIRC6, BIVM, BLTP1, BNIP1, BNIP2, BOC, BRCA1, BRD2, BRD9, BRINP3, BROX, BTAF1, BTBD7, BTBD9, BUD23, BUD31, C19orf44, C22orf23, C2CD2, C2CD5, C2orf80, C3orf18, C6orf136, C7orf25, CABIN1, CACNA1E, CACNG4, CADM1, CADM3, CAMK2B, CAMK2G, CAMKK1, CAMKMT, CAMTA1, CANX, CAPRIN2, CARF, CASC3, CAST, CASTOR2, CBFA2T2, CBX1, CBX7, CBY1, CCDC14, CCDC18, CCDC3, CCDC57, CCDC60, CCDC66, CCDC74A, CCDC77, CCDC88A, CCDC92, CCM2, CCNT1, CCNT2, CCNY, CCSER2, CDC7, CDK10, CDK4, CDK5RAP1, CDKL3, CELF1, CELF2, CELSR3, CENPS-CORT, CENPV, CEP128, CEP57L1, CEP76, CERS4, CES4A, CFAP251, CFAP300, CFAP65, CFAP92, CHCHD6, CHD2, CHD6, CHD7, CHKA, CHORDC1, CIB2, CIC, CIMAP3, CIP2A, CIRBP, CIZ1, CKMT1B, CLCN3, CLIP1, CLIP2, CLK3, CLN6, CLSTN1, CLTC, CLU, CNIH4, CNOT1, CNOT2, CNPY3, CNTN1, CNTRL, COA1, COL25A1, COLGALT1, COMMD6, COPS3, COPS5, COX4I1, CPEB3, CPLANE1, CPSF2, CPT1C, CRACD, CRAT, CRBN, CRCP, CREB1, CRELD1, CREM, CRIM1, CRTC2, CSF1, CSGALNACT2, CSMD3, CSNK1A1, CSPP1, CTBP1, CTBP2, CTNNBL1, CUL4A, CUL9, CYBC1, DAG1, DAXX, DCTN1, DCTN4, DDHD2, DDI2, DDX11, DDX19B, DDX5, DDX60L, DEAF1, DECR2, DEDD2, DELE1, DEMA1, DENND1A, DENND3, DENND4C, DENND5B, DERA, DGCR6L, DGKE, DHX33, DIAPH3, DICER1, DIP2A, DIS3L2, DLG1, DLG3, DLG4, DMTF1, DNAH14, DNAH7, DNAJB6, DNAJC10, DNAJC13, DNAJC17, DNAJC21, DNALI1, DNM1L, DNMT1, DOCK6, DOCK7, DPF2, DPH5, DRC4, DROSHA, DTNB, DTWD1, DTX3, DYM, DYNC2I1, DYRK1A, DZIP1, E2F4, EDIL3, EEF1D, EEF2, EFHC1, EIF4A2, EIF4B, EIF4E, EIF4G3, ELAPOR2, ELAVL2, ELMO2, ELOF1, ELP1, EMID1, EML5, EML6, EMSY, ENAH, ENO1, ENOSF1, ENTPD6, ENTR1, EP400, EPB41L1, EPB41L2, EPB41L4A, EPC2, EPN1, ERC2, ERG28, ESRRG, ETV4, EXO1, EXOC6B, EXOSC9, EZH1, FAHD2A, FAIM, FAM135A, FAM151B, FAM171B, FAM177A1, FAM193B, FAM222B, FAM227B, FAM234A, FAM50A, FANK1, FARP2, FASTKD4, FAT3, FBXL13, FBXO42, FCHSD2, FDFT1, FDPS, FEZ1, FGGY, FLACC1, FLNB, FLVCR1, FMC1-LUC7L2, FMR1, FNDC3A, FOCAD, FOXN4, FOXO3, FOXP1, FPGS, FRA10AC1, FRYL, FSD1, FSD1L, FTO, FUZ, FYN, FYRD1, GABBR1, GADD45B, GAK, GALK2, GALNT11, GALNT12, GALT, GAPVD1, GATAD2A, GBA2, GBF1, GCFC2, GDPD2, GGA2, GIGYF2, GLCE, GLT8D1, GLYR1, GNA12, GNAS, GNB1, GNB4, GOLGA4, GOLT1B, GON4L, GPATCH8, GPBP1, GPC6, GPHN, GPM6B, GRAMD1A, GRIA1, GRIA2, GRIA3, GRK4, GTF2A2, GTF2I, GTF2IRD2, GTF2IRD2B, GULP1, H2BC5, HAUS2, HBS1L, HDAC10, HDAC8, HDLBP, HECW1, HEMK1, HERC6, HES4, HEXD, HGSNAT, HHAT, HMBOX1, HMBS, HMGN1, HMOX2, HNRNPC, HNRNPDL, HNRNPH1, HOMER1, HPCAL1, HS6ST1, HSP90AB1, ICA1L, ICE2, IDS, IFI44, IFT172, IFT80, IFT81, ILF3, ILKAP, IMPDH1, INPP4A, INPP5A, INPP5B, INPP5F, INSYN2A, INTS8, INVS, IP6K2, IQCH, ITGA2B, ITGB3BP, ITGB8, ITPK1, ITPRID2, JARID2, KANK1, KANSL1, KANSL1L, KANSL3, KAT2B, KATNBL1, KCTD20, KCTD9, KDM1A, KDM2B, KDM3A, KDM3B, KDM4C, KHDRBS1, KHK, KIAA0586, KIAA1191, KIF15, KIF23, KIF27, KIFC3, KLHL13, KLHL29, KMT2A, KMT2E, KMT5B, KNL1, KRIT1, KYAT1, KYAT3, L3MBTL1, L3MBTL4, LAMP2, LARGE1, LCA5, LIFR, LIG4, LMBR1L, LMF1, LONP1, LONP2, LPP, LRCH2, LRCH3, LRP12, LRRC20, LRRC40, LRRC49, LRRC7, LRRC75B, LRRN2, LSM14B, LTO1, LUC7L, LYPLA1, MACO1, MACROD1, MADD, MAEA, MAGED1, MAGI1, MAGI2, MAN2C1, MAP2, MAP3K13, MAP3K4, MAP3K8, MAPDA, MAPK1, MAPK12, MAPK15, MAPK8, MAPK8IP3, MAPK9, MAPKAP1, MAPKBP1, MAPT, MARF1, MARK3, MAST4, MATCAP2, MATR3, MAU2, MBD1, MBD6, MBNL1, MCM3AP, MDM2, MDM4, MEAF6, MEAK7, MED13L, MEF2A, MEIS1, MEIS2, MESD, MEST, METTL23, METTL26, METTL6, MFN2, MIA3, MIB2, MICAL3, MICALL2, MIDEAS, MINDY3, MIPOL1, MKLN1, MLF1, MLH1, MLST8, MMAB, MMS22L, MNAT1, MOB1B, MON2, MPDZ, MPHOSPH9, MPPE1, MROH1, MROH8, MRPL18, MRPL32, MRPL38, MRPL39, MRPL48, MRPL55, MRPS18C, MRPS6, MSANTD2, MSANTD3-TMEFF1, MSI2, MTA1, MTCL1, MTERF4, MTIF2, MTMR14, MTMR2, MTMR3, MTRF1, MTSS1, MTUS1, MVB12A, MVD, MXI1, MXRA7, MYL6, MYO15B, MYO1D, N4BP2, N4BP2L2, NAB1, NAP1L1, NAP1L4, NAPB, NASP, NBPF10, NBPF12, NBPF15, NCALD, NCOA3, NCOA7, NCOR2, NDEL1, NDST1, NDUFA13, NDUFA3, NDUFA5, NDUFB3, NDUFB7, NDUFS4, NDUFS8, NDUFV3, NEDD4L, NELFA, NENF, NEO1, NFASC, NFATC3, NFIC, NHSL1, NIPA2, NKIRAS2, NLGN4Y, NMRAL1, NOL8, NOM1, NOS1AP, NOVA1, NQO2, NR4A1, NRDC, NRG3, NRXN2, NSDHL, NUB1, NUDCD3, NUDT14, NUMA1, NUP160, NUS1, NVL, OBSCN, OCLN, OGA, OLA1, ORC4, ORC5, OSBPL11, OSBPL1A, OSBPL8, OSBPL9, OTUD3, OXCT1, P4HA2, P4HB, PACRGL, PACS2, PAFAH1B2, PAK3, PAK6, PAQR6, PARD3B, PBRM1, PCBP2, PCBP4, PCCA, PCDH7, PCMTD2, PCNX1, PDCD4, PDE9A, PDK1, PDS5B, PDZD4, PGM3, PHC1, PHF20L1, PHF21B, PHLDB1, PIF1, PIGB, PKIA, PKIB, PKM, PLAG1, PLCB4, PLEKHA5, PLEKHA6, PLEKHA8, PLEKHG5, PLPP4, PLXNB1, PMM1, POC5, POFUT2, POLA1, POLK, POLL, POLN, POLQ, POLR1B, POLR2J3, POLR3F, POLR3G, POM121, POMT1, POU6F1, PPARD, PPHLN1, PPIA, PPIL6, PPIP5K2, PPM1D, PPM1K, PPOX, PPP1R9A, PPP1R9B, PPP2R2B, PPP2R2D, PPP2R3A, PPP2R3C, PPP4R1, PPP4R3B, PPP4R4, PPP6R1, PQBP1, PRDM11, PRDM15, PRICKLE2, PRMT9, PROM1, PRPF40A, PRPF40B, PRPSAP2, PRRC2A, PRRC2B, PRRC2C, PRUNE1, PRXL2A, PSD, PSMA4, PSME3IP1, PSPC1, PTBP1, PTEN, PTGES3L-AARSD1, PTK2, PTMA, PTPRA, PTPRK, PTPRZ1, PWWP2A, PXDC1, PXYLP1, PYROXD1, QKI, QTMAN, QTRT1, R3HCC1L, R3HDM1, RAB12, RAB1A, RAB30, RAB34, RAB5A, RABEP1, RABGEF1, RABGGTB, RABL2B, RAD17, RAD52, RALGAPA1, RALYL, RAN, RANBP10, RANBP2, RANGAP1, RAPH1, RBCK1, RBFOX2, RBL1, RBL2, RBM23, RBM26, RBM27, RBM39, RBM5, RBM6, RBMS2, RCE1, RCOR3, RDH11, RDX, RECQL4, RECQL5, RELCH, RERE, RGL3, RGMB, RGS6, RHBDD3, RHBDL1, RHEB, RHOA, RHOT1, RIMS1, RIMS3, RIPK1, RNF115, RNF146, RNF182, RNF185, RNF207, RNF220, RNF24, RNF31, RNF8, RNPEP, ROBO1, ROBO3, RPAIN, RPH3A, RPH3AL, RPL13A, RPRD2, RPS3, RPS6KA2, RPS6KL1, RPUSD1, RREB1, RSRC2, RTN3, RUNX1T1, RWDD3, RYK, SAE1, SAMD4A, SAT2, SAXO6, SBDS, SBF2, SCAF11, SCAMP5, SCLT1, SCMH1, SCN8A, SCRN3, SCUBE2, SDCCAG8, SDF2, SDR39U1, SEC13, SEC22B, SEC22C, SEC23A, SECISBP2L, SELENOH, SELENOI, SEMA4D, SEMA6C, SENP6, SERGEF, SERINC2, SETD2, SETD5, SEZ6L, SFT2D1, SFXN4, SGCE, SH2B1, SH3YL1, SHLD2, SHROOM3, SHTN1, SIGIRR, SIPA1, SIRAL1, SIRPA, SIRT5, SLC15A3, SLC18B1, SLC1A3, SLC25A26, SLC25A29, SLC25A32, SLC25A40, SLC2A13, SLC35B3, SLC35D1, SLC38A1, SLC3A2, SLC45A3, SLC4A3, SLC4A5, SLC5A7, SLC7A6, SLC8A1, SLC9D1, SLCO4A1, SLCO5A1, SLX4, SMAP2, SMC5, SMG6, SMIM8, SMPD4, SMUG1, SNAP25, SNAPC3, SNCA, SNCAIP, SNPH, SNRNP70, SNRPD2, SNRPG, SNRPN, SNU13, SNX22, SOBP, SON, SORBS1, SORBS2, SOX5, SPAG9, SPATA20, SPATA6, SPRED1, SPSB4, SPTAN1, SPTLC1, SRBD1, SREK1IP1, SRP19, SRP9, SRRM1, SRRM2, SRRM4, SRSF10, SRSF6, SS18, SSBP4, ST7L, STAMBP, STARD3NL, STK38L, STON1, STRN4, STX3, SUDS3, SUGP1, SUMO1, SUN1, SUOX, SUPT3H, SUPT6H, SWAP70, SYCP2L, SYNJ1, SYNPR, SYT14, TAF15, TAF1C, TAF2, TAF6, TAF9, TANC1, TANC2, TANGO2, TANK, TAOK1, TAPT1, TARBP1, TASOR, TBC1D15, TBC1D24, TBC1D32, TBC1D5, TBC1D9B, TBCD, TBCE, TBCEL, TBL1Y, TDRD3, TENM3, TENM4, TENT2, TENT4B, TET1, TEX264, TFDP1, TFDP2, TGS1, THBS3, THOC2, THRAP3, THTPA, TIAL1, TICRR, TIMM23, TIMM23B, TINF2, TIPIN, TLK1, TMBIM6, TMCC1, TMEM131, TMEM132A, TMEM138, TMEM165, TMEM168, TMEM169, TMEM175, TMEM185A, TMEM230, TMEM25, TMEM259, TMEM263, TMEM98, TMPRSS5, TMTC2, TMX2, TNRC6A, TNRC6C, TOGARAM1, TPCN2, TPD52L2, TPM1, TPM3, TPTEP2-CSNK1E, TRA2A, TRAPPC11, TRAPPC12, TRAPPC6B, TRIO, TRIT1, TRMT1, TRMT2B, TRPC4AP, TRPM7, TSC22D2, TSEN15, TSFM, TSGA10, TSLIG1, TSPAN2, TSPAN9, TSPOAP1, TTBK2, TTC17, TTC19, TTC23, TTC3, TTC39C, TTC8, TTLL1, TTLL7, TTYH1, TTYH3, TUBG2, TUT4, TVP23C, TVP23C-CDRT4, TXNDC11, TXNDC16, TXNRD1, UBA1, UBAP1, UBAP2, UBE2B, UBE2D2, UBE2F, UBE2J2, UBE2Q2, UBE2V1, UBE2V2, UBE4A, UBN1, UBR2, UCKL1, UGGT2, UGP2, ULK4, UNC79, UQCRH, UROS, USP10, USP15, USP28, USP32, USP36, USP37, USP45, USP47, USP48, USP6NL, USPL1, UTP14A, VARS2, VASH2, VDAC1, VHL, VPS13A, VPS28, VPS35L, VPS37A, VPS41, VPS54, VPS8, VTI1A, VWA3A, WAC, WARS1, WASHC2C, WASHC5, WDR17, WDR20, WDR26, WDR27, WDR45B, WDR6, WDR73, WDSUB1, WIPF1, WNK1, WNK2, WSB1, WWOX, XPO1, XRRA1, YAF2, YBX1, YIPF1, YPEL5, YWHAE, YWHAZ, YY1, YY1AP1, ZBTB1, ZBTB25, ZBTB35, ZBTB48, ZC3H11A, ZC3H13, ZC3H14, ZC3H4, ZC3H8, ZDBF2, ZDHHC21, ZDHHC4, ZFAND4, ZFAND6, ZFP62, ZFP64, ZFX, ZFYVE16, ZFYVE28, ZGRF1, ZMYM5, ZMYND8, ZNF133, ZNF189, ZNF23, ZNF232, ZNF239, ZNF25, ZNF251, ZNF254, ZNF266, ZNF274, ZNF280C, ZNF30, ZNF333, ZNF335, ZNF33A, ZNF341, ZNF347, ZNF384, ZNF410, ZNF415, ZNF45, ZNF483, ZNF506, ZNF512, ZNF518A, ZNF525, ZNF532, ZNF544, ZNF573, ZNF589, ZNF620, ZNF644, ZNF655, ZNF664, ZNF680, ZNF69, ZNF692, ZNF711, ZNF714, ZNF721, ZNF737, ZNF740, ZNF761, ZNF766, ZNF775, ZNF778, ZNF821, ZNF91, ZRANB1, ZSCAN32, ZZZ3
Column: 41467_2025_67725_MOESM9_ESM.xlsx-MXE-GeneID; 41467_2025_67725_MOESM9_ESM.xlsx-MXE-geneSymbol

Genes (844): AADAT, AARS2, ABCA1, ABCD1, ABCF3, ABITRAM, ABR, ABRACL, ACAA1, ACAD11, ACO2, ACSF2, ACTL6B, ACTR1B, ADA, ADAR, ADD2, AEBP1, AIMP2, ANAPC10, ANAPC11, ANKRA2, ANKRD11, ANKRD12, ANKRD36, ANKRD36B, ANKRD36C, ANKRD52, ANO8, ANXA11, AP1G2, AP2A2, AP3B2, AP4M1, AP5Z1, APBB3, APEH, ARAF, ARFRP1, ARHGAP26, ARHGAP33, ARHGEF10L, ARHGEF12, ARHGEF17, ARIH1, ARMC10, ARNT, ARPC4, ARPC4-TTLL3, ASAP1, ASAP3, ASCC3, ASIC3, ASPSCR1, ATF2, ATG12, ATG16L2, ATG4B, ATIC, ATL3, ATP5IF1, ATP6V0B, ATRNL1, ATXN1L, AUP1, AURKB, AVL9, AZIN1, AZU1, B4GALNT4, BABAM1, BANF1, BAZ2A, BBS1, BBS2, BCAP29, BDP1, BET1L, BRD2, BRICD5, BROX, BTBD3, BTN3A2, BUD23, CACNA2D2, CACTIN, CAD, CALCOCO1, CAMK1, CAMK2G, CANX, CAPRIN2, CARM1, CARMIL2, CARMIL3, CASKIN1, CASKIN2, CATSPERG, CBL, CC2D1B, CCAR1, CCDC107, CCDC120, CCDC124, CCDC159, CCDC183, CCDC22, CCDC40, CCDC47, CCDC66, CCHCR1, CCNJ, CCNT2, CCNYL1, CDC20, CDC25B, CDCA8, CDK11A, CDK5RAP3, CDO1, CELF2, CELF5, CEP192, CERS4, CFLAR, CHD4, CHD6, CHD7, CHEK1, CHKA, CIRBP, CLCN2, CLCN6, CLHC1, CLK3, CLPTM1, CNIH1, CNOT1, CNOT9, COA8, COG5, COL11A1, COL27A1, COL5A2, COL6A1, COL9A2, COLGALT1, COMMD7, COQ6, CORO1B, CORO2B, CORO6, COX4I1, CPLANE1, CPNE2, CPSF1, CRBN, CREB3L4, CRNKL1, CSE1L, CTNNAL1, CTRL, CTSL, CUL4A, CUL4B, CWC15, CWC25, CWF19L1, CXXC1, CYBC1, CYTH3, DAGLB, DAP3, DAPK1, DBNL, DDX17, DDX39A, DECR2, DENND2B, DENND4C, DERL3, DGAT1, DGKD, DGKZ, DHX35, DICER1, DIMT1, DIP2A, DIS3L, DIS3L2, DLL1, DNAH1, DNAI1, DNAJB6, DNAJC11, DNAJC13, DNHD1, DNPH1, DOCK5, DOCK6, DOCK7, DPP10, DUS1L, DVL2, DXO, DYRK1B, E2F4, EDRF1, EEF1B2, EEF2K, EFEMP2, EFTUD2, EHMT1, EHMT2, EIF2AK3, EIF2D, EIF3G, ELAPOR2, ELAVL1, ELMO3, ELMOD2, ELN, EME2, EMID1, EML2, EML3, ENDOV, ENKD1, ENO3, EOLA2, EP300, EPC1, ERC1, ERCC2, ESF1, ESPN, ESYT2, ETAA1, EWSR1, EXOSC1, EXOSC9, FAAH, FADS1, FAM114A1, FAM135A, FAM168B, FAM50A, FAM76B, FAN1, FANCA, FBN3, FBXL6, FCHO1, FGD4, FHIP2B, FIBP, FIP1L1, FKBP1B, FKRP, FLACC1, FLAD1, FLOT1, FNDC5, FOXJ2, FTSJ1, FURIN, GABPB2, GAK, GALE, GALT, GANAB, GAREM1, GATB, GATD1, GBA2, GBF1, GGCX, GGNBP2, GIGYF1, GLYR1, GMPPB, GNA13, GNAI2, GNL1, GOLGA3, GORASP1, GPATCH1, GPR107, GPS1, GPS2, GRID2IP, GRIP2, GRK2, GRK4, GSR, GTF3C4, GTPBP1, GTPBP4, GUK1, GYG2, HACE1, HACL1, HAUS4, HAUS5, HAX1, HDAC1, HDAC10, HDAC3, HDHD5, HEATR5A, HEATR5B, HECTD1, HELLS, HERC3, HGS, HGSNAT, HIRA, HLA-A, HM13, HMBOX1, HPS4, HSD17B14, HSD17B4, HSF1, HSF4, HSPA12A, HSPBP1, HUWE1, ICE1, IDH3B, IDH3G, IFT172, IFT20, IGDCC3, IGF2R, IGFBPL1, IGSF9B, IL17RC, ILKAP, INO80, INTS11, INTS6L, INTS9, IPO4, IQSEC3, IRF7, ISOC2, ITFG1, ITIH4, JAK3, JMJD7-PLA2G4B, KAT2A, KAT5, KAZN, KCNIP2, KDM5A, KIF11, KIF13B, KIF24, KIF3C, KIF5C, KLC2, KLHDC3, KLHDC8B, KLHL17, KLHL2, KLHL20, KMT2B, KMT2C, KNTC1, KPTN, KRABD3, KYAT3, L1CAM, L3MBTL2, LAMA5, LARP1, LEMD2, LIN7A, LLGL1, LMBRD2, LMNTD2, LONP1, LOXL3, LPGAT1, LPIN3, LRIG1, LRP6, LSS, LTN1, LUC7L, MACROD1, MAMDC4, MAN2C1, MAP2, MAP2K7, MAP3K12, MAP4K2, MAP7D2, MAPK12, MAPKAPK2, MAST1, MBD1, MBOAT7, MCAM, MCM3AP, MCM7, MCRS1, MDM2, MDN1, MED1, MED14, MED17, MED23, MEF2B, METTL14, METTL17, MFN2, MICU3, MINK1, MLST8, MLXIPL, MMS19, MON2, MPHOSPH6, MPHOSPH8, MRFAP1, MRPL3, MRPL38, MRPL55, MRPS6, MRTFA, MSTO1, MTA1, MTFR1L, MTHFD1, MTHFD2, MTMR4, MTO1, MUTYH, MVD, MYCBP2, MYEF2, MYH3, MYH9, MYO15B, MYO1C, MYO6, MYT1, NAA25, NADK, NAP1L1, NAPRT, NARF, NAT9, NAV1, NBAS, NBEAL2, NBPF15, NCDN, NCOA3, NCOR1, NCSTN, NDOR1, NDUFA12, NDUFS1, NDUFS6, NEIL1, NEK1, NEMP2, NFASC, NFYC, NICN1, NISCH, NKTR, NMT1, NNT, NOC4L, NOL6, NOP56, NOP58, NOTCH1, NPRL2, NPTN, NR2C1, NSD1, NSD2, NSFL1C, NT5C, NT5C2, NT5DC2, NUDT21, NUP133, NUP160, NUP188, NUP85, NYNRIN, ODAD2, ODAD4, ORC2, ORMDL1, OSBPL5, OTUD5, OXLD1, OXSR1, P2RX6, P3H3, P3H4, PABPC4, PAN2, PAPOLG, PARP6, PAXX, PCCB, PCED1A, PCNX1, PCNX3, PCSK7, PDCD6IP, PDE4DIP, PDE8A, PDE9A, PDXDC1, PDZD4, PER3, PFKM, PHB2, PHC2, PHF1, PHF20L1, PHF3, PIDD1, PIGO, PIK3C2A, PIK3C2B, PIK3CD, PITPNM1, PLEC, PLEKHG2, PLXNA3, PLXNB2, PLXNB3, PM20D2, PNKP, PNPLA6, POLDIP2, POLE, POLR1H, POLR3C, POLR3D, POLR3F, POLR3H, POMT2, POMZP3, POR, PPAN-P2RY11, PPHLN1, PPM1A, PPM1M, PPP1R10, PPP2R2B, PPP2R5C, PPP4R3B, PRIMPOL, PRKCE, PROM2, PRP4K, PRPF18, PRPF39, PRPF40A, PRPF40B, PRRC2A, PRRC2B, PRRT2, PSMC5, PSMD4, PSMD6, PSMG3, PSRC1, PTGES3L, PTOV1, PTTG1, PUM2, PUSL1, PXDC1, PYGB, QRSL1, RAB15, RAB40C, RAB6A, RABGAP1, RABGGTA, RABGGTB, RABL2B, RAD9A, RANBP1, RAPGEF1, RASSF7, RAVER2, RB1CC1, RBBP7, RBBP8, RBM23, RBM3, RBM34, RBM38, RBM5, RBM6, RCC1, REC8, RECQL4, RECQL5, RFX7, RHBDF1, RHOC, RHOT2, RHPN2, RIF1, RIOK1, RIPOR1, RMC1, RND3, RNF123, RNF24, RNFT1, ROGDI, RPAIN, RPAP2, RPE, RPL10A, RPL12, RPL13, RPL13A, RPN1, RPP14, RPP30, RPS11, RPS18, RPS6, RPS6KA4, RPS9, RPUSD1, RPUSD3, RRAS2, RRBP1, RTTN, RUSF1, SAFB, SAP25, SAXO2, SAXO6, SBF2, SCRIB, SCYL1, SDCCAG8, SDR39U1, SEC16A, SEC31B, SEMA4C, SEMA4G, SEMA6C, SETD6, SF3B1, SGSM3, SH2B3, SH3BP5L, SIRT2, SIRT7, SKIC2, SKIL, SKP1, SLC11A2, SLC22A5, SLC26A6, SLC2A11, SLC2A8, SLC30A7, SLC30A9, SLC33A2, SLC38A3, SLC39A7, SLC4A3, SLC5A6, SLC6A8, SLC9A7, SMARCD1, SMARCD3, SMG7, SMO, SMTN, SNAPC4, SNCB, SNF8, SNRNP200, SNRPB, SNRPG, SNX32, SNX4, SORCS1, SPAG8, SPG21, SPMIP6, SPOP, SPTBN5, SRC, SREBF2, SRP14, SRSF1, SRSF5, SRSF7, SSBP3, STK11, STK36, STPG1, STT3B, STUB1, STX10, STX1A, STX4, SUGT1, SYNE2, SYVN1, SZT2, TAC1, TAF6, TAF6L, TARBP1, TBC1D16, TBCD, TBL3, TCEAL4, TCERG1, TCF19, TCTN2, TDG, TDRKH, TENT4A, TEPSIN, TFAM, TFCP2, TFR2, TGIF2-RAB5IF, THOC2, THOC5, THOC6, THRAP3, TIMM10, TIMM44, TIMM50, TJP1, TJP2, TKT, TMEM135, TMEM263, TMF1, TMPO, TMSB10, TMX2, TNNI3, TOLLIP, TONSL, TPP1, TRABD, TRAPPC3, TREX1, TRIM16, TRIM25, TRIO, TRMT2A, TRMT2B, TRMT9B, TRPT1, TRUB2, TSLIG1, TSPAN31, TTC3, TTC31, TTC7A, TTI2, TUBGCP2, TUFM, U2AF1L4, UBE2C, UBE2Q1, UBE2S, UBE4B, UBR4, UNC13A, UNC5CL, UPF3A, USP14, USP19, USP34, USP39, USP54, VAMP1, VAPB, VARS2, VPS28, VPS41, WAC, WASHC5, WDFY3, WDR11, WDR19, WDR37, WDR45, WDR55, WDR62, WDR90, WHR1, WLS, WNK1, XBP1, XPC, XPO6, XPOT, XYLB, YAF2, YKT6, YME1L1, ZBTB48, ZC3H14, ZC3H18, ZDHHC6, ZDHHC9, ZFAND2B, ZFC3H1, ZFP69, ZMIZ2, ZMYM2, ZNF10, ZNF154, ZNF25, ZNF274, ZNF354B, ZNF43, ZNF467, ZNF468, ZNF496, ZNF627, ZNF680, ZNF682, ZNF808
Column: 41467_2025_67725_MOESM9_ESM.xlsx-RI-GeneID; 41467_2025_67725_MOESM9_ESM.xlsx-RI-geneSymbol

Genes (669): AARS1, AASDH, ABCA5, ABCC8, ABCF3, ABHD14A-ACY1, ABI1, ABI2, ACAD10, ACER2, ADAMTS13, ADAMTS6, ADGRA3, ADGRB1, ADNP, ADPGK, AGFG2, AHDC1, AHI1, AKAP9, AKR1A1, ALKBH3, AMDHD2, AMN1, AMT, ANAPC10, ANK1, ANKRD11, ANKRD24, ANKRD33B, ANXA4, ARFGAP2, ARHGAP10, ARHGAP8, ARHGEF17, ARHGEF40, ARID1B, ARIH1, ARIH2, ARL1, ARRDC4, ASAP1, ASIC3, ASL, ATF7IP2, ATG13, ATG16L2, ATG4A, ATG9A, ATM, ATP11C, ATP13A3, ATP23, ATP7A, ATP8A1, ATR, ATRIP, BACH1, BBS1, BBS9, BBX, BCL2L13, BCLAF3, BCS1L, BDP1, BEAN1, BKGD, BMPR1B, BOC, BOD1L1, BORCS8-MEF2B, BPHL, BRCA1, BRD10, BRIP1, BRME1, BTBD7, BTN2A2, BUD23, C19orf44, C3orf18, CACNB2, CADPS2, CAMKK1, CARF, CARM1, CARMIL1, CARS1, CBFA2T2, CCDC110, CCDC134, CCDC136, CCDC148, CCDC15, CCDC7, CCDC85A, CCSER2, CCT3, CD47, CDC14B, CDHR3, CDIN1, CDK19, CDK5RAP2, CDON, CENPK, CENPL, CEP112, CEP162, CEP20, CEP78, CERS4, CES2, CFAP43, CFAP44, CFAP54, CFAP58, CHD6, CHTOP, CIB2, CKLF, CLCC1, CLEC2D, CLHC1, CLNS1A, CLTCL1, CLYBL, CMIP, CMPK1, CNEP1R1, CNOT8, COL18A1, COX11, CPEB3, CPEB4, CPNE5, CPT1C, CRAMP1, CRIM1, CRTC1, CRTC2, CSPP1, CTDSP2, CTNS, CTTN, CUL9, CWF19L1, CYB5R1, CYBC1, CYP20A1, D2HGDH, DAB2IP, DBR1, DCAF8, DCLRE1C, DDA1, DDX11, DDX59, DENND3, DENND6B, DERL1, DGKQ, DGKZ, DHODH, DHPS, DIP2A, DISP1, DNAH14, DNAH6, DNHD1, DOP1A, DPH7, DRC10, DRC4, DRC8, DTYMK, DZANK1, DZIP1, ECD, EDA2R, EDC3, EED, EFCAB6, EIF1AD, EIF2S3, EIF3E, EIF3H, ELF4, ELMO2, ENAH, ENDOV, ENOSF1, ENTREP2, EP400, EPN1, ERG28, ERMARD, ESS2, ETFDH, EYA3, FAHD2A, FAM131A, FAM135A, FAM168A, FAM219B, FAM229B, FAM234A, FASTK, FBXO10, FBXO28, FBXO42, FBXO7, FCHO2, FDPS, FKBP8, FLOT1, FN3KRP, FRRS1L, FSD1, FUS, FUZ, GALT, GAMT, GANC, GBA2, GCC2, GDAP1L1, GDE1, GLB1L, GNAS, GNG4, GNPTG, GOLGA4, GPI, GPR161, GRB10, GRHPR, GRIA2, GSTZ1, GTF2H3, GTF2IRD2B, GTPBP3, GUSB, GYG2, HACL1, HAUS2, HAUS3, HAX1, HBP1, HDAC3, HFM1, HIGD1A, HINFP, HIVEP3, HLCS, HMBOX1, HMG20B, HMGN5, HNRNPD, HOXC4, HROB, HSF2BP, HSPA4, ICA1L, IDH3A, IFI27L1, IFRD2, IFT122, IGSF5, IMMT, INPP5B, INSIG2, INSYN2A, INTS13, INVS, IRF1, IRF7, IRF9, IST1, ITGA2B, ITGA7, ITGB1BP1, JADE1, JMJD1C, JMJD8, KANK1, KCNAB3, KCND1, KCNH8, KHDRBS1, KIAA0586, KIF16B, KIF27, KIF6, KIZ, KLHL1, KMT2C, KRI1, L3MBTL4, LARGE1, LARP4, LBR, LETM2, LIMCH1, LIMS2, LINGO1, LLGL2, LPAR2, LPCAT4, LPP, LRRC37A3, LRRC9, LUC7L2, LY6H, LYRM1, LYST, MAD1L1, MAGI1, MAK, MAMDC4, MAP2, MAP2K4, MAP3K3, MAPDA, MATR3, MCTP1, ME3, MEAF6, MESD, METTL2B, MFSD8, MICAL3, MINDY4, MIPOL1, MISO1, MMAA, MMS19, MOK, MON2, MPPE1, MROH1, MROH8, MRPL13, MRPL42, MRPL43, MRPL55, MTDH, MTF2, MTG2, MTX1, MYO15A, MYO15B, MYO18A, NAALAD2, NAGLU, NAPRT, NAXD, NBEAL1, NBEAL2, NBPF12, NBPF3, NBPF8, NCALD, NCKAP5, NCSTN, NDUFAB1, NEURL4, NFASC, NHSL2, NNT, NOC4L, NOL10, NOL3, NPL, NPM2, NRG1, NSD3, NT5C, NT5C2, NTAN1, NUB1, NUCKS1, NUDT2, NUDT9, NUMB, OAS3, OBSCN, OCIAD2, ODAD4, OGG1, ORC3, OSBP2, OTUD3, P2RX4, PACC1, PACRGL, PAK4, PAK5, PARP8, PCED1A, PCGF6, PDCD5, PDE9A, PDXDC1, PDXK, PDZD4, PEAK1, PEX1, PEX7, PGM3, PHKB, PHYHD1, PICK1, PIGB, PIGT, PIR, PKD1, PLAA, PLPP4, PLPP5, PMS2, PNISR, PNN, POLH, POLR2G, POLR2H, POM121, PPIE, PPP1R2, PPP2R5C, PPP4C, PPP6R3, PPRC1, PRC1, PRDM11, PRDM2, PRDM4, PRKAB2, PROSER3, PRPSAP2, PRR5, PRRC2B, PRUNE2, PRXL2A, PSMA6, PSPH, PTGR2, PTK2, PTK2B, PTPN4, PTPN5, PTPRZ1, PTRH1, PUM2, PWWP2B, QTGAL, R3HDM1, RAB1A, RACGAP1, RALGPS1, RANBP3, RANGAP1, RANGRF, RAP1A, RAP1B, RAPGEF3, RBM6, RBMS1, RCCD1, RECK, REPIN1, RETSAT, RFX3, RGR, RGS8, RHOBTB1, RHOBTB3, RHPN1, RIC1, RMDN3, RNF2, RNF24, RPGR, RPRD1B, RPS6KL1, RUBCN, S100A13, SANBR, SAP30BP, SAT2, SAXO4, SCAP, SCN3B, SCN8A, SCYL1, SDAD1, SDCCAG8, SERAC1, SERINC2, SETD6, SFI1, SFMBT1, SH3BGRL2, SHISA7, SIMC1, SIRT1, SIRT2, SKP2, SLC12A9, SLC22A15, SLC29A3, SLC33A1, SLC35D4, SLC36A4, SLC38A6, SLC50A1, SLC8A2, SLC8B1, SLIT2, SLX4IP, SLX9, SMARCC1, SMARCD3, SMUG1, SNRK, SNRPN, SNTG1, SNX16, SORBS1, SORBS2, SPATA6, SPATS2L, SPHK2, SPPL2A, SREK1IP1, SRP19, SSH1, ST6GALNAC5, ST7L, STAC, STAG1, STARD9, STAU2, STIL, STK33, STMN4, STXBP4, SUCO, SWT1, SYCP2, SYCP2L, SYTL4, TADA2A, TAMALIN, TAMM41, TATDN1, TBC1D22A, TBCEL, TBPL1, TCF7, TCF7L2, TEFM, TEKT1, TENM2, TERF2, TESK2, TEX30, THEMIS2, TIMMDC1, TMEM116, TMEM165, TMEM175, TMEM25, TMEM263, TMEM50B, TMEM51, TMEM8B, TMPO, TNRC6C, TRIP4, TRMT10B, TRMT2B, TRMT9B, TRPC1, TRPT1, TRRAP, TSC1, TSN, TSNARE1, TSPAN6, TSPOAP1, TTC21A, TTC3, TTLL3, TTLL9, TUBD1, TUBG2, TXNDC11, TXNDC16, TXNL4A, TYK2, UBAC2, UBALD1, UBAP1, UBAP2, UBE2J2, UBE2V1, UBQLN1, UBR4, UBXN11, UBXN2B, ULK2, UNC79, URGCP, USP36, UTY, VARS2, VASP, VDAC2, VPS13B, VPS28, VWA3A, WDR27, WDR35, WDR70, WDR90, WRN, WSB1, XKR9, XRRA1, XYLB, YBX1, YDJC, YWHAE, ZBTB17, ZCCHC12, ZCCHC7, ZCWPW1, ZDHHC9, ZFAND4, ZFP41, ZFYVE27, ZKSCAN3, ZNF112, ZNF148, ZNF160, ZNF225, ZNF280B, ZNF334, ZNF41, ZNF419, ZNF426, ZNF436, ZNF571, ZNF573, ZNF598, ZNF608, ZNF613, ZNF621, ZNF655, ZNF664, ZNF691, ZNF695, ZNF721, ZNF772, ZNF821, ZNF83, ZNF875, ZSCAN30
Column: 41467_2025_67725_MOESM10_ESM.xlsx-ES-GeneID; 41467_2025_67725_MOESM10_ESM.xlsx-ES-geneSymbol

Genes (209): ACTG1, ADAT2, AEBP1, AK1, ALG10B, ALG6, ANAPC10, ANGPT1, ANKDD1A, ANKRD42, ARHGEF40, ARPC4-TTLL3, ARSA, ASIC3, ATG9B, ATP1A3, ATP6V0C, ATXN7L2, AUH, BAHCC1, BAX, BCL2L12, BMS1, BUD23, C5orf15, CAPNS1, CASP8AP2, CCDC102B, CCDC183, CDC42BPB, CDPF1, CENPM, CEP250, CEP44, CHD9, CHMP2A, CLTCL1, CMPK1, CPT1B, CRLF3, CTDNEP1, CWF19L1, CXXC1, DCXR, DHX57, DIP2C, DNAJB1, DNHD1, DOK3, DPH5, DPP7, DTHD1, EIF5, ELP1, ENTREP3, ERC1, FAM219B, FAM234A, FAM50A, FAT3, FBN3, FBXL2, FBXO48, FCHO1, FDPS, FUS, FYN, GDI1, GKAP1, GNAI2, GNAS, GPS1, GRHPR, GSTZ1, GTF2IRD1, GTF3C1, HACE1, HAP1, HDAC6, HDAC7, HDLBP, HEATR5B, HERPUD1, HP1BP3, INTS8, IRF3, IRF9, JMJD8, KATNAL2, KCTD20, KDM2B, KHDRBS1, KIF1C, KMT2C, LAMA5, LDAH, LPGAT1, LRWD1, LY6H, MAD1L1, MAN2A2, MAPK7, MEF2B, MFSD11, MGA, MMS22L, MST1, MTG2, NAGPA, NAPRT, NBPF10, NNT, NOAZFP, NOP56, NTMT1, NUDT4, NVL, OCIAD1, ODR4, OTUD5, PAAF1, PAK2, PCBP4, PDCD10, PHB1, PHF1, PIGN, PLCD4, PLD6, PNN, POFUT2, POLL, POLR2H, POMGNT1, POMT1, PPFIA1, PRDX1, PSMD3, PSME3, PYCR1, QPRT, R3HCC1, RAB11FIP3, RAB29, RABEPK, RABL2B, RALGAPA1, RANBP1, RAVER2, RBFOX2, RECQL5, RIMS3, RNF215, RPL30, RPSA, SBF2, SCHIP1, SCLY, SCN1A, SDCCAG8, SERPINB6, SFI1, SFSWAP, SFXN3, SGIP1, SLC8B1, SLIT2, SNX5, SPSB3, SSH1, ST13, STX2, SUGP2, SYP, TBC1D7, TESC, THBS3, THOC2, TIMM23B, TMEM161B, TMUB2, TRIO, TSPOAP1, TYK2, UBE2J2, UBE2V1, UBE4B, UBL7, UBN1, UGGT2, USP19, VAV2, VPS52, VPS9D1, WDR20, WDR45, WNK2, XPO6, XRCC1, YJEFN3, YY1AP1, ZFPL1, ZFYVE27, ZNF182, ZNF334, ZNF45, ZNF75D, ZNF821, ZNF852
Column: 41467_2025_67725_MOESM10_ESM.xlsx-A5SS-GeneID; 41467_2025_67725_MOESM10_ESM.xlsx-A5SS-geneSymbol

Genes (258): AAAS, ABCC1, ABCF3, ACSL4, ADGRL3, ADGRV1, AHI1, AKT3, ANKRD11, ANKRD24, ARFGEF2, ARHGEF1, ARHGEF12, ARMCX3, ARPC4-TTLL3, ATF7IP, ATL2, ATM, AUP1, B4GALNT3, BAP1, BCCIP, BCL9, C21orf58, CAAP1, CACNA1G, CACNA1H, CARMIL2, CBR4, CCDC106, CCDC150, CCDC57, CCDC7, CCND1, CENPC, CEP131, CEP162, CEP290, CERCAM, CFAP91, CHMP4A, CIB2, CLCN6, CLN6, CNOT3, COPG1, COQ8B, CPNE1, CUL2, CUL9, CXXC1, CYB561D1, DAB2IP, DBNL, DCTN3, DCXR, DDX3X, DDX59, DEPDC5, DGKQ, DGKZ, DHRS11, DIP2A, DNAH14, DNMT3A, DPY19L2, EBP, ECD, ENPP1, ENTREP2, ERAL1, ETNK1, FAAH, FARP2, FIRRM, FLII, FLNC, FNDC3A, FOXP2, GALT, GAMT, GGT1, GGT7, GIGYF1, GPRASP3, GPS1, GPSM3, GREB1, GRK6, GSN, GTF2H1, GTF2I, HAP1, HAPLN2, HAX1, HBS1L, HDAC11, HMMR, HNRNPA3, HOXB3, HROB, HSF4, HSPA8, HSPG2, IDH3A, IKBKB, INTS13, IQGAP3, ITGA9, ITGAV, IZUMO4, KARS1, KATNBL1, KCNIP3, KCTD10, KCTD3, KIAA0753, KIF17, KNTC1, KRI1, KXD1, LARP4, LEO1, LLGL2, LPCAT4, LTBP4, LTN1, MAMDC4, MATCAP1, MAU2, MCOLN1, MCU, MDN1, MEGF6, MGAT4B, MICAL1, MICU3, MLXIP, MROH6, MRPL55, MSTO1, MTFP1, MTRR, NAP1L4, NCOR1, NDUFC1, NIT1, NOC4L, NOP58, NPRL3, NR2C2AP, NSFL1C, NUDT17, OAS3, OXA1L, P3H1, PAAF1, PABPC1L, PCED1A, PDE10A, PDE4B, PDS5A, PHF1, PIERCE1, PIGO, PLD3, PLEKHA5, POLM, POLR2A, POLR2H, PPP1R9A, PRPF31, PRPF40A, PRPF8, PSMC5, PTOV1, RAB11FIP3, RAPGEFL1, RBFA, RBM5, RCOR2, RCOR3, RECK, RFTN2, RGL2, RLIM, RNF217, RNF40, RPGRIP1L, RPS19, RPUSD1, RSPH3, RSPH9, RUSC1, SAFB, SAMD4B, SANBR, SAP30BP, SEC11C, SENP7, SERGEF, SGSM1, SH3YL1, SKIC2, SLC25A29, SLC35B1, SLC38A6, SLC6A8, SLC9D1, SMUG1, SNTG2, SNX15, SNX32, SPAG9, SPCS3, SPIN3, SPSB3, STAU2, STK16, STK39, STXBP3, SYMPK, TACO1, TBC1D16, TBL2, TEDC1, TENT4A, TLE4, TM2D3, TMCO6, TNPO2, TRA2B, TRIO, TSC2, TSPAN17, TSPOAP1, TTLL5, TTYH2, TUBGCP6, TYK2, UBTF, UNC13B, UPF3A, UTY, VARS2, VPS13C, WARS1, WDR1, WDR45, XRCC6, YBX2, ZDHHC1, ZDHHC21, ZFP69B, ZNF276, ZNF334, ZNF586, ZNF619
Column: 41467_2025_67725_MOESM10_ESM.xlsx-A3SS-GeneID; 41467_2025_67725_MOESM10_ESM.xlsx-A3SS-geneSymbol

Paper: PMC12847787 (part 4 of 5)
